Paper: PMC9938262
Source: Rummagene, which extracts columns of genes from supplementary tables. Genes are given as human symbols even where the study used another organism, and not in the table's order.

Column: 41467_2023_36558_MOESM5_ESM.xlsx-Figure4D-GeneName
Genes (12): HLA-G, HLA-DMB, HLA-DOA, HLA-A, HLA-B, HLA-C, HLA-DPA1, HFE, HLA-E, HLA-F, HLA-DMA, HHLA1

Column: 41467_2023_36558_MOESM5_ESM.xlsx-SFigure2A-gene
Genes (25): TP53, EP300, FAT1, PTPRC, NOTCH3, BRCA2, NOTCH1, RB1, ZNF750, FAM135B, CUL3, MTOR, FAT2, PRDM1, NUP214, KDM6A, TP53BP1, ASXL1, KMT2D, PTEN, ATM, NFE2L2, CREBBP, PIK3CA, ERCC3
